Gene lists read by software from the paper's tables and supplementary files (Rummagene). Names were converted to human gene symbols, whatever the organism studied; row order is not kept.

Genes (221): AACS, ABCG2, ABHD18, ACSL5, ACSS2, ACVR1B, ACVRL1, ADARB2, ADCY9, AEBP1, ALDOA, ALPL, AMTN, ANKAR, ANKH, AQP2, AQP6, ARF5, ARHGEF17, ASB8, ASIC1, ASPHD1, ATG101, ATP2B2, ATP6V1C2, BCDIN3D, BHLHE23, BMAL1, BRI3BP, BTBD2, BTNL9, C2CD4C, CACNB3, CBLL1, CCDC57, CDR2L, CELSR2, CERK, CERS5, CIMAP1D, CLDN10, CLN3, COL9A3, COTL1, COX14, CPLX4, CPN1, CPSF1, CREBBP, CRISPLD2, CRLS1, CSN1S1, CSN3, CXXC1, DCT, DDX23, DGAT1, DGKQ, DHX37, DNASE1, DNMBP, DPM3, DUSP12, EED, EFNA1, ELAPOR1, FADS6, FAIM2, FASN, FCGR2B, FCHSD2, FCRLA, FCRLB, FDXR, FGFRL1, FHL2, FSCN3, FSTL4, G2E3, GAK, GALNT17, GCC1, GCK, GID8, GLI3, GLT6D1, GPAT4, GPC6, GPD1, GPR180, GPT, GRAMD4, GRSF1, GSG1L, GSS, GZMM, HCN2, HERC3, HIBCH, HID1, HIKESHI, HS3ST2, HSF1, IBSP, INPP1, ITGAM, IVNS1ABP, KCNK1, KCNN3, KLF15, KLHL36, LARP1B, LCN9, LIMA1, LIPT2, LMAN1, LRGUK, LRRC4, LRRN4, LTBP1, MADCAM1, MFSD8, MGAT5B, MGST1, MPC1, MROH1, MRPL48, MYBPHL, MYL7, MYT1, NAP1L5, NCKAP5L, NCOA6, NEBL, NEMP2, NLRC4, NOS1AP, NR4A1, NTSR1, ODAM, OGFR, OR2L13, OTOP2, OTOP3, P2RY2, P2RY6, PAEP, PCED1B, PCNX2, PFKM, PGRMC2, PICALM, PKD2, PLEKHB1, PLK4, PMVK, POLE4, POLRMT, PPARA, PPM1K, PPP1R16A, PRKCB, PROX1, RAB6A, RABEP2, RACGAP1, RASGEF1C, RAX, RECQL4, RIPOR3, RND1, RNF130, RORA, RPS6KA2, RUFY3, SCAMP4, SCARB1, SCD, SCFD1, SCLT1, SEC14L1, SEC16B, SEL1L3, SEZ6L2, SFT2D1, SHC2, SIRPB1, SKA1, SLC17A9, SLC26A3, SLC33A2, SLC35B4, SLC35F3, SLC37A1, SLC38A12, SLC50A1, SMARCD1, SMIM20, SND1, SPAST, SPP1, SRD5A2, STARD10, STATH, SWT1, TAFA1, TAFA4, TAMALIN, TCF7L2, TGDS, TGFBRAP1, TLCD3B, TMEM132B, TMEM175, TPGS1, TRIM52, UBC, USP10, VDR, XDH, ZNF688
Column: 12711_2019_473_MOESM2_ESM.xlsx-TableS1-GenesGWAS-Unnamed_1
Caption: These QTL regions varied in size (from 9.**2**)  Additional file 2: Table S1. Description of the 264 genes located in confidence intervals of the QTL detected by GWAS for milk cheese-making and composition traits. Name and position of candidate genes identified by GWAS

Genes (600): AARD, ABCC2, ABCC9, ABHD6, ABL1, ABO, ACBD6, ACTG1, ACTG2, ADAMTS3, ADAMTS9, ADAMTSL2, ADGRB1, ADORA2B, ADSL, AEBP2, AFP, AGO2, AGPAT2, AIF1L, AK1, AK8, ALB, ALG12, ALG6, ALPK2, ALYREF, AMBN, AMTN, ANK1, ANKAR, ANKH, ANKRD17, APBB2, APC2, APMAP, APOB, AQP2, ARC, ARHGAP39, ARHGEF17, ARL16, ARRB1, ARRDC4, ARSA, ART3, ASAP1, ASB8, ASNSD1, ASXL3, ATF4, ATF6, ATG16L2, ATXN10, AVPR1B, AXIN1, BACE2, BAHCC1, BCDIN3D, BMAL1, BOLA3, BPNT1, BRD1, BRD3, BRINP3, BTC, CABIN1, CACNA1B, CACNA1I, CACTIN, CADM3, CAMSAP1, CANT1, CARD9, CBLL1, CBX2, CCBE1, CCDC184, CCDC47, CD44, CD53, CDC27, CDK18, CDK5R2, CDPF1, CEL, CENPF, CEP112, CEP152, CERK, CERS5, CFAP126, CFAP45, CFAP77, CHKB, CHMP6, CHRAC1, CHRDL2, CHRM1, CHST1, CHST9, CIMIP2A, CLDN10, CLDN5, CMPK1, CNGB3, CNNM1, CNTN3, COL22A1, COL5A1, COX18, CPLX4, CPNE3, CPSF1, CPT1B, CRAT, CRP, CRTAC1, CSGALNACT1, CSMD3, CSN1S1, CSN2, CSN3, CST3, CST7, CST8, CSTL1, CTNNA3, CXCL2, CYFIP2, CYP27A1, CYTH1, DAPK1, DBH, DCK, DCT, DDX31, DDX42, DENND3, DENND6B, DEPDC5, DERA, DGAT1, DGUOK, DHCR7, DIPK1B, DIRAS2, DNAH17, DNLZ, DNM1, DNMBP, DOHH, DOLK, DPM2, DTNB, DUS1L, DUSP12, DUSP23, DYNC2I2, DZIP1, EDF1, EDN1, EED, EEF1D, EFCAB6, EHMT1, EIF2B3, ELAPOR1, ELP6, ENAM, ENO2, ENPP7, ENTPD2, ENTPD7, ENTPD8, ENTR1, ENTREP3, EOGT, EPHA5, EPRS1, ERC2, ERP27, ETNK2, ETV3, EXOC4, EXOC6B, EXOSC4, EXT2, FAAP100, FAIM2, FAM135B, FAM163B, FAM78A, FASN, FBXW5, FCGR2B, FCHSD2, FCN1, FCRL3, FCRLA, FCRLB, FHIT, FNBP1, FOXH1, FOXP1, FRAS1, FSCN2, FUBP3, FYB2, G2E3, GAA, GARNL3, GBF1, GBGT1, GC, GCGR, GFI1B, GGH, GHR, GINS4, GLE1, GLI3, GMDS, GOLGA2, GOLGA7, GOT1, GPAT4, GPC5, GPC6, GPR107, GPR20, GPR45, GPSM1, GPT, GRAMD4, GRHL1, GRIN2B, GRM7, GRSF1, GSDMD, GTF3C4, GTF3C5, GTSE1, HABP4, HCN1, HCN2, HGSNAT, HIBCH, HIC2, HIKESHI, HK2, HMCN1, HORMAD2, HRH3, HSD17B12, HSF1, HTRA4, HUNK, IER5L, IFNGR2, INHA, INPP1, INPP5E, ITPR1, IVNS1ABP, JCHAIN, KAT6A, KCNB2, KCNE3, KCNJ8, KCNK2, KCNK9, KCNN3, KCNT1, KCTD1, KDM4B, KHDRBS3, KIAA1217, KIFC2, KLF10, KLRC1, KLRC2, KLRD1, KLRK1, KRTCAP2, KYAT1, LAMA5, LAMC1, LAMC3, LAPTM4B, LCN10, LCN8, LCN9, LDLRAD3, LGALS3BP, LHX3, LMAN1, LMO2, LMO3, LRGUK, LRP6, LRRC14, LRRC24, LRRC8A, LY6D, LY6E, LY6H, LY6K, LYNX1, MAFA, MAGI1, MAGOHB, MAMDC4, MAN1B1, MAPK11, MAPK12, MAPK8IP2, MARCHF10, MATK, MATN2, MED22, MED27, MFSD6, MGAT3, MGAT5B, MGP, MGST1, MICALL1, MIEF1, MIER1, MIGA2, MLC1, MOB1B, MPZL1, MROH1, MRPL1, MRPL48, MRPS9, MRTFA, MTMR3, MTX1, MYLIP, NAAA, NACC2, NCAPH2, NDUFV3, NIBAN1, NIPAL2, NISCH, NKX6-3, NOL10, NOS1AP, NPFFR2, NPL, NPLOC4, NSMF, NTNG2, NTSR1, NUP188, NUP214, NUP54, NXT1, ODAM, ODR4, OLFM1, OLFML2B, OPLAH, OR6K2, ORMDL1, P2RX6, P2RY2, P2RY6, P4HA3, PAEP, PARP10, PARP8, PAX2, PBXIP1, PCP4L1, PCSK2, PCSK4, PDC, PDE3A, PDE7A, PDE9A, PDYN, PDZRN3, PEAR1, PF4, PI15, PIK3C2G, PIP5K1C, PIWIL2, PKN3, PLA2G4A, PLBD1, PLEC, PLEKHA5, PLEKHA6, PLEKHB1, PLPP7, PLXDC1, PLXNB2, PMVK, PNPLA7, POLB, POLRMT, POMT1, PPARA, PPARGC1A, PPM1F, PPP1R16A, PPP1R26, PPP3CC, PPP6R2, PRDM12, PRELP, PRKCQ, PROK2, PROX1, PRRC2B, PRXL2C, PSCA, PSMD12, PTGES, PTGES2, PTK2, PTP4A3, PTPA, PTPN23, PTPRO, PYCR3, PYGO2, QSOX2, RAB11FIP5, RAB6A, RABL6, RALGAPA2, RALGDS, RALGPS1, RAP2A, RAPGEF1, RAX, RAX2, RBFOX3, RCSD1, RERG, RFNG, RHPN1, RNF2, RPL8, RPTOR, RRM2, RSPH1, RUFY3, RXRA, SACK1H, SARDH, SAXO1, SCAP, SCARB2, SCD, SCFD1, SCRIB, SEC16A, SEC16B, SEL1L3, SERPINB10, SERPINB12, SERPINB13, SET, SFXN5, SGMS1, SH3BGR, SH3GLB2, SIRAL2, SLC15A5, SLC20A2, SLC22A15, SLC25A25, SLC25A28, SLC26A9, SLC34A2, SLC35B3, SLC37A1, SLC39A14, SLC40A1, SLC4A4, SLC4A5, SLC50A1, SLCO1A2, SLCO1B3, SLCO1C1, SMC1B, SMIM19, SNRNP48, SNTN, SNX18, SORBS1, SOX5, SPACA9, SPATC1, SPR, SPTAN1, SS18, SSPN, STARD10, STATH, STBD1, STIL, STK11IP, STRADA, STX6, STXBP1, STYK1, SUCLG2, SULT1B1, SULT1E1, SURF6, SUSD2, SWT1, SYBU, SYCE3, SYNDIG1, SYNPR, SYT11, TACR1, TAF1B, TAF4B, TAFA1, TAFA4, TAFA5, TBC1D10A, TBC1D22A, TBCD, TCF20, TFF1, TGDS, TGFBRAP1, THEM6, THOP1, TJP3, TKT, TM7SF3, TMEM141, TMEM50B, TMPRSS11A, TMPRSS11D, TMPRSS11F, TNRC6B, TNRC6C, TNS1, TONSL, TOPAZ1, TOR1A, TRAPPC9, TRIM40, TRIM55, TRMU, TSC1, TSNARE1, TSPAN10, TTC16, TTC38, TTF1, TTLL8, TUBGCP6, UBA3, UBAC1, UCK1, UFD1, UGGT2, UGT2A1, UGT2B10, UHMK1, URM1, USP20, USP3, USPL1, UTP3, VAV2, VDAC3, VPS4B, VSIG8, WDR97, YTHDC1, ZBTB16, ZC3H3, ZER1, ZFAT, ZFPM2, ZMAT4, ZNF16, ZNF462, ZNF521, ZNF623, ZNF7, ZNF750, ZNF782, ZNF79
Column: 12711_2019_473_MOESM4_ESM.xlsx-TableS3-GenesAWM-Unnamed_1
Caption: effects on at least six of the correlated phenotypes. Thus, the final dataset included **4**  Additional file 4: Table S3. Description of the 736 genes selected by the gene network analysis for milk cheese-making and composition traits. Name and position of candidate genes identified by AWM

Genes (51): ABCC4, ACSL5, ACSS2, ADCY9, ALPL, ANKH, ATP2B2, ATP6V1C2, BMAL1, BRI3BP, CBLL1, COX14, CRISPLD2, CSN3, EED, EFNA1, ELAPOR1, FADS6, FASN, FCGR2B, FSCN3, FSTL4, G2E3, GAK, GCK, GID8, GPAT4, GPT, GRAMD4, IBSP, INPP1, KLF15, LARP1B, LMAN1, MGST1, MPC1, PAEP, PCNX2, POLE4, PROX1, RAB6A, RIPOR3, RORA, SCD, SEL1L3, SKA1, SLC37A1, SWT1, TAFA4, TLCD3B, XDH
Column: 12711_2019_Article_473.nxml--Unnamed_14
Caption: of these TF targeted from 136 to 261 genes in the gene network (Table **5**)  Transcription factors (TFs) identified as key regulators of milk cheese-making and composition traits from both binding-site motifs and ChIP-Seq datasets, which presented significant normalized enrichment scores (NES)HSPA1LSMAD5HNF1BSMAP2TFAP2ABCL11ASMAD3RXRA

Genes (8): BCL11A, HNF1B, HSPA1L, RXRA, SMAD3, SMAD5, SMAP2, TFAP2A
Column: 12711_2019_Article_473.nxml--TF

Paper: PMC6604208
